Paper: PMC7957543
Source: Rummagene, which extracts columns of genes from supplementary tables. Genes are given as human symbols even where the study used another organism, and not in the table's order.

Column: ijms-22-02474.nxml--Unnamed_3
Caption: upregulated and downregulated proteins with the greatest degree of differential expression are listed in **Table 2**  Upregulated and Downregulated proteins between Hypertrophic Cardiomyopathy Patients before (PRE) and after Surgical Myectomy (POST)Gene SymbolMMP12OMDPOSTNIGHM IGJ IGK@ IGL@CXCL13COLEC12CA2RPS3PLXNC1CD5LGPNMBFLRT2ITGA2B ITGB3IL23RKYNUBMP6FCGR3BIL18BPCD163ADAMTS15ETHE1CDONJUNEPHB2ANK2SEMA3AIL17RDTHBS2EPORHAMPFTH1 FTLPGAM1CST7LTA4HVEGFAASGR1TFF2PRLCFHR5F2IL25PDXKNAMPTCADM1PLA2G1BCOTL1TNFSF12KLK8PRSS1GSTP1TNFRSF18MBDCTN2IL10RBHIST2H2BEAPODTPSG1ESDFUT3C3STX1AFAM107BTNFRSF12AACP5MMEL1TGENTPD3F11EGFAFMKAT6APSMA2HFE2KLK14BCL2L2MST1RMATN3NTN4TNFSF14
Genes (76): GPNMB, CDON, CFHR5, HAMP, FAM107B, COTL1, ENTPD3, HJV, TNFRSF12A, PRL, FLRT2, OMD, MMP12, NTN4, PLXNC1, BMP6, MST1R, ANK2, EGF, ETHE1, KYNU, H2BC21, RPS3, ACP5, CD163, JUN, APOD, KAT6A, MMEL1, POSTN, TNFSF12, AFM, TG, IL23R, GSTP1, PDXK, ASGR1, TPSG1, CXCL13, NAMPT, KLK8, PRSS1, CD5L, VEGFA, IL25, F11, THBS2, MATN3, CST7, C3, TNFSF14, STX1A, FUT3, IL17RD, PGAM1, SEMA3A, PLA2G1B, CA2, IL10RB, BCL2L2, DCTN2, ESD, ADAMTS15, EPHB2, IL18BP, PSMA2, COLEC12, F2, TFF2, CADM1, EPOR, TNFRSF18, MB, KLK14, FCGR3B, LTA4H
